Paper: PMC6024609
Source: Rummagene, which extracts columns of genes from supplementary tables. Genes are given as human symbols even where the study used another organism, and not in the table's order.

Column: nutrients-10-00772.nxml--Gene
Caption: °C for 30 cycles. The primers used for the amplification are listed in the **Table 1**  RT-PCR primer sequences, annealing temperature and product sizesCD36TSP-118SSOX2OCT4NANOGCD36 (ChIP assay)NF-κB (ChIP assay)
Genes (5): THBS1, SOX2, POU5F1, CD36, NANOG
